Source: Rummagene, which extracts columns of genes from supplementary tables. Genes are given as human symbols even where the study used another organism, and not in the table's order.

Genes (13): CD14 CD163 CD209 CD34 CD4 CD8A ITGB2 KIT MCAM MRC1 MSR1 PECAM1 PROM1
Column: pone.0298467.s003.pdf-0-Antigen

Paper: PMC11023302
